Gene lists read by software from the paper's tables and supplementary files (Rummagene). Names were converted to human gene symbols, whatever the organism studied; row order is not kept.

Genes (22): B3GAT1 CCL3 CCR6 CCR7 CD27 CD28 CD38 CD4 CD69 CD7 CD8A CXCR3 CXCR5 ENTPD1 HAVCR2 HNF1A IL2 IL7R SELL TIGIT TNF TOX
Column: 10875_2024_1787_MOESM1_ESM.pdf-1-Antigen

Paper: PMC11330395
